Paper: PMC3820513
Source: Rummagene, which extracts columns of genes from supplementary tables. Genes are given as human symbols even where the study used another organism, and not in the table's order.

Column: pcbi.1003315.s010.xls-S2_Target-target_interactions-Unnamed_1
Caption: based model, target-target interactions are broadly observed across the DrugBank targets (Figure 7A & **Data S2**)  Target-target interactions measured by the significance level of ligands enrichment. Target pairs known to share ligands in DrugBank are marked with dash (–)(XLS)  Click here for additional data file
Genes (78): ABCC8, ACE, ACHE, ADORA1, ADORA2A, ADRA1A, ADRA1B, ADRA1D, ADRA2A, ADRA2B, ADRA2C, ADRB1, ADRB2, ALOX5, AR, ATP1A1, CA1, CA2, CA4, CACNA1C, CACNA1D, CACNA1G, CACNA1H, CACNA1S, CACNA2D1, CACNA2D2, CACNB2, CALM1, CHRM1, CHRM2, CHRM3, CHRM4, CHRM5, CHRNA2, DHFR, DRD1, DRD2, DRD3, DRD4, DRD5, ESR1, ESR2, GRIN3A, HRH1, HRH2, HTR1A, HTR1B, HTR1D, HTR2A, HTR2B, HTR2C, HTR3A, KCNH2, KCNJ1, KCNMA1, MAOA, MAOB, NQO2, NR3C1, NR3C2, OPRD1, OPRK1, OPRM1, PDE4A, PDE4B, PDE4D, PGR, PPARG, PTGS1, PTGS2, SCN10A, SCN5A, SLC12A1, SLC12A3, SLC6A2, SLC6A3, SLC6A4, TOP2A

Column: pcbi.1003315.s009.xls-S1_Cross_Validation-Data_S1_Cross_validation_performance_of_individual_targets
Caption: drugs, we find that individual targets are differentially characterized by CMap (Figure 5 and **Data S1**)  Cross validation performance of individual targets.(XLS)  Click here for additional data file
Genes (48): ACE, ACHE, ADORA1, ADORA2A, ADRA1B, ADRA1D, ADRA2A, ADRA2B, ADRA2C, ADRB1, ADRB2, AR, ATP1A1, CA1, CA2, CA4, CACNA1G, CACNA1H, CACNA2D2, CHRM1, CHRM2, CHRM3, CHRM4, CHRM5, CHRNA2, DHFR, DRD4, DRD5, ESR1, GRIN3A, HRH1, HTR2B, HTR2C, KCNJ1, NQO2, NR3C1, NR3C2, PDE4A, PDE4B, PDE4D, PGR, SCN5A, SLC12A1, SLC12A3, SLC6A2, SLC6A3, SLC6A4, TOP2A

Column: pcbi.1003315.s009.xls-S1_Cross_Validation-Unnamed_1
Genes (13): AR, CACNA1D, CACNA1G, CACNA1H, CACNA1S, ESR1, ESR2, KCNMA1, PGR, PPARG, PTGS2, SCN10A, SCN5A
